Paper: PMC4030419
Source: Rummagene, which extracts columns of genes from supplementary tables. Genes are given as human symbols even where the study used another organism, and not in the table's order.

Column: v1.xml-Table_IV-Gene_Symbol
Genes (55): NUFIP2, ZFHX4, TNRC6B, NEGR1, MEX3D, CELF2, DCBLD2, SH2B3, SLITRK3, NR2C2, CDK6, DLGAP2, CALM3, NRK, PURB, PARD6B, PCGF3, PBX3, RAD23B, NSMF, DCP1A, CCNL2, PTEN, PALM2AKAP2, SIN3A, SPOPL, SOX4, TMCC1, ATG14, FAM117B, MYT1L, GOLGA1, TSC1, KIAA1549, CNOT6L, TRIM36, IGF1, H3-3B, CPEB3, XIAP, SOBP, PHOX2B, ARF1, LIMCH1, PRRG1, SNTB2, PCDH19, ABL2, HDAC4, TWF1, OLA1, PHTF2, TENT4B, GNS, CALN1
